Paper: PMC10894237 (part 17 of 23)
Gene lists read by software from the paper's tables and supplementary files (Rummagene). Names were converted to human gene symbols, whatever the organism studied; row order is not kept.

Column: 41467_2024_45902_MOESM10_ESM.xlsx-Tab3_GSEA_GMT_Gene_Set-Unnamed_320
Genes (53): SH2D4A, IDH3B, BRI3BP, IGFBP7, FAAP20, TCF4, CCNA2, DNAJB1, CHRNA3, SLCO2A1, DCTN4, KRT75, ATP2C1, YPEL2, PTGER4, HRAS, TNFAIP8, LDB2, DDX43, AMD1, RABGAP1, SIX5, COPS3, AQP11, TACC2, MAN1A2, SFPQ, SLC28A3, CDK17, SLC7A2, OS9, LYSET, MICU2, CYTH3, CALU, BRCA1, NDC80, PLK2, MEF2A, HTR2C, KDM4C, TSC22D2, KDR, VASN, NABP1, EIF5B, GDA, ADCYAP1, SUSD5, NEDD1, LPL, PRCD, SSX2IP

Column: 41467_2024_45902_MOESM10_ESM.xlsx-Tab3_GSEA_GMT_Gene_Set-Unnamed_321
Genes (52): KIAA0930, SPACA6, PTGS2, CASP9, RPS6KA4, HTR3C, WNT3, AQP6, COPS4, PRRC2B, TCN2, KRAS, FBXO3, FANCD2, NDUFA13, KRT76, SLC38A2, SKP2, RPL3, TSPAN3, DRD4, IFI27L2, YPEL3, SPATA13, ADCY1, OTOP3, TRIM65, PTS, SH2D5, GAL, MFSD11, SCOC, SLC2A9, BTD, SLC44A2, ADGRL1, IGFN1, STIL, HNF1B, CCN2, TPO, VPS4B, WTAP, ESYT1, RASGRP4, DCTN5, HS2ST1, TOMM20, DNAJC13, SLC16A7, RNMT, XPNPEP3

Column: 41467_2024_45902_MOESM10_ESM.xlsx-Tab3_GSEA_GMT_Gene_Set-Unnamed_322
Genes (53): RBP7, ZFTRAF1, PSTPIP2, WNT9A, ASMTL, SLC19A2, ADARB2, RCC1, MASP1, DDB1, PEMT, IL11, TMEM9, TSPYL4, KATNAL1, TMEFF2, SPHK1, ETV4, GRAMD2B, STK4, SALL1, AFG2B, USH1C, CRACD, IL7R, MEGF11, TCTN2, TRAM2, RPL24, TOR1AIP2, HTR3D, ILK, NEDD8, TGFB1I1, UBE2S, TRAPPC10, PKN2, HSPA14, SLC38A6, SPATS2L, EEIG1, SLIT1, NRIP3, DNAJC12, ZBTB43, KRT77, COPS5, CDA, BARD1, SHMT2, PTPN13, PIMREG, TMEM183A

Column: 41467_2024_45902_MOESM10_ESM.xlsx-Tab3_GSEA_GMT_Gene_Set-Unnamed_323
Genes (51): HSPG2, XAGE2, TTC19, NELFB, ZCCHC24, SKA2, HSPA1A, CSNK1E, COPS6, SUFU, KCNMB4, HHIP, SLC29A2, DNAJC9, H4C2, THRA, CSRP3, SHTN1, KRT78, RPS2, ARPC5, FABP5, PTGFR, IL4R, DDOST, KCNK17, MEF2D, DPPA4, DERA, RRM2, TOMM70, SNX32, CEACAM1, LMOD3, HMGB1, NRP1, CYP24A1, PNISR, GPR153, PIGV, SMARCD3, HTR3E, TOP2A, VPS26A, DUS3L, ZNF626, TP73, PTCHD1, TAF1D, PTPN22, POPDC3

Column: 41467_2024_45902_MOESM10_ESM.xlsx-Tab3_GSEA_GMT_Gene_Set-Unnamed_324
Genes (52): LRRC47, TIMM13, KRT82, LMO7, XAGE2, KCNMA1, IL6, SKA2, BCLAF1, DDX10, DDAH1, NHP2, CLIP4, KREMEN1, LEPROTL1, MAB21L2, DSCAM, KIF1C, KIF5C, CGNL1, ARHGDIA, HSPA1B, SLC2A1, SNCG, SSBP2, TULP4, SLCO4A1, KIF1A, CDR2, PFKP, SLC20A2, TAB1, COPS8, APPBP2, HYCC1, SHISA2, ZFYVE1, HTR5A, SCARA3, MSL2, DNAL1, DYNLT2, PVR, HMGN4, CIDEC, THY1, FGD6, COG2, APOL6, HSPH1, ACAD8, TRA2B

Column: 41467_2024_45902_MOESM10_ESM.xlsx-Tab3_GSEA_GMT_Gene_Set-Unnamed_325
Genes (55): ATXN7L3B, SAP18, RAMP1, PRKACB, PSMD7, CCNF, SPATA18, GRWD1, LRP5, TRIM33, YWHAZ, ANLN, IFT81, WNT6, TAB2, DDX18, MT3, TRIP11, COPZ1, PIN1, SLC22A5, SRPRA, TMCC3, AKR1B10, LOX, FLRT2, GTF2H2C_2, ERP44, TLR4, TRAM2, POU2F2, FGF3, HSPA4, IARS1, SLC38A1, HEXB, FKBP4, ILK, CSTA, FADS2, STARD13, ZNF423, P3H1, CDH3, SNN, NDUFB11, SNU13, KRT84, RAB14, CPM, DNMT1, KIT, HTR6, FZD5, IL17A

Column: 41467_2024_45902_MOESM10_ESM.xlsx-Tab3_GSEA_GMT_Gene_Set-Unnamed_326
Genes (51): BAIAP2, SLC39A10, NR2F6, RFTN1, NCEH1, FTL, HTRA1, TXNIP, ZBED2, LOXL1, IMPA1, TARS2, IMMT, TRIO, IAPP, ADRB1, COQ2, NEDD4, ALOX5, DDX19A, CCDC169-SOHLH2, DLGAP2, MRPS33, ZNF436, TRNT1, MCM5, CBL, SLC25A32, KCNA1, TIMP2, HBB, ABCE1, PPARA, PKNOX2, OAS1, ME2, TM6SF1, HRAS, ARGLU1, KLF15, TFPI2, HSPA8, KRT85, KIF5B, GMEB2, NIP7, RAPH1, DPF3, DUOX2, NCALD, USP9X

Column: 41467_2024_45902_MOESM10_ESM.xlsx-Tab3_GSEA_GMT_Gene_Set-Unnamed_327
Genes (52): STAT6, MFAP1, NHEJ1, DPH3, ZNF804A, COX7A1, GPC5, PCSK9, KRT86, TSHZ2, VMA21, GLYR1, SLC39A6, RPS27A, DESI2, FADD, CD84, CHEK2, MYT1, NR4A1, TMEM129, NLRP3, COQ4, TERF2IP, AKT1S1, ZCCHC9, RBBP4, HBA2, RANBP2, PKP4, IFI16, ADCYAP1R1, OAT, BPNT2, C6orf132, USP6, CCNA1, TBC1D15, RTL3, MMP24, UBR2, PLCB4, MCM3, IFT25, SLC7A1, KLHL22, RARRES2, CYB5R2, IFIT1B, DPH1, NKAP, DDX20

Column: 41467_2024_45902_MOESM10_ESM.xlsx-Tab3_GSEA_GMT_Gene_Set-Unnamed_328
Genes (51): SPOPL, RBM8A, DDX21, RPL12, RBM24, MGLL, UFM1, IL6R, ROPN1L, SLC16A2, ETFB, PPP1R2, CERS6, IFNA10, NR6A1, HINT3, VASN, AMMECR1, ZBTB18, SLC45A3, ZNF827, TSHZ3, HSPH1, RNF130, CSTPP1, ACYP1, DIMT1, KNDC1, PARD6B, ESX1, PAXBP1, PHLPP1, INF2, SMS, TMEM14C, KRT9, TIMELESS, SLC30A3, TBK1, NLE1, NKX6-1, SLC7A6, S100A8, SUN2, LARGE1, SF3B5, SLC27A2, LOXL2, PTPN12, COQ5, ZMAT3

Column: 41467_2024_45902_MOESM10_ESM.xlsx-Tab3_GSEA_GMT_Gene_Set-Unnamed_329
Genes (54): FOXO4, SLC5A6, FKBP5, CCBE1, LHFPL6, NMD3, SLC4A7, ARID4B, SHISA2, SPP1, KMT2C, LZTS1, DAZAP2, TBKBP1, ZNF517, FAM216A, PDGFC, MMP13, EDNRB, GAGE4, YIPF6, INHBB, CH25H, TBC1D15, ENAH, ZYX, LOXL4, KRTAP10-1, SKA2, LRRC47, KIAA1217, THUMPD1, COX10, DPYSL5, TMEM158, HECTD1, HTR3A, KREMEN1, RECQL4, DPYSL3, MCF2L, RCOR1, RBM38, SLC25A20, SMAGP, DDX23, IFNA14, ZWINT, TSPAN7, USP12, L1CAM, BTG2, EFHD2, NUBP1

Column: 41467_2024_45902_MOESM10_ESM.xlsx-Tab3_GSEA_GMT_Gene_Set-Unnamed_330
Genes (51): COL18A1, LPAR1, HCN3, CHST1, VANGL2, TTC17, DDX24, SELENOW, STAP1, SLC7A2, HBP1, RPS3A, LMO2, COG6, TBL1X, HYAL2, SHOX2, TIMMDC1, CELF1, PITRM1, VIPR2, REEP1, TBX21, ISG15, COMMD8, TDRKH, NMT1, KRTAP10-10, UBE2I, TMEM182, KTN1, ISOC1, SKP2, ZNF585B, KREMEN2, MAN2B2, PIP4K2A, SMPDL3A, AKAP13, ZNF493, H2BC21, IFNA16, SSX3, CYP11A1, DDX31, SMC3, CORO6, ADAM19, COX11, DTL, PRPSAP1

Column: 41467_2024_45902_MOESM10_ESM.xlsx-Tab3_GSEA_GMT_Gene_Set-Unnamed_331
Genes (52): RSPH6A, TNFSF10, BRAT1, NOC4L, SCAPER, MARCHF7, KRTAP19-1, ANTXR1, ADGRL2, DUSP1, INO80E, SMURF2, FAM199X, RELN, ICAM2, PLCG2, ERCC3, ATP5F1B, SLCO5A1, AXL, ISG20, NPM3, MAGI1, ALDH1A3, DDX27, KRTAP10-11, SMNDC1, KDM1B, WARS1, COX15, CTNS, PAQR8, TTI1, IFNA17, SYN1, TRMO, TPT1, CYP4F12, SIDT1, B3GNT7, TBL1XR1, LYAR, SPINT2, DTYMK, USP34, SLC15A4, LRRC17, BTG2, NT5C1A, IZUMO4, ZNF620, USP7

Column: 41467_2024_45902_MOESM10_ESM.xlsx-Tab3_GSEA_GMT_Gene_Set-Unnamed_332
Genes (51): KRTAP10-12, SRSF6, CCNB1IP1, PRKX, DRC9, HSPA12A, EID1, SNRNP70, TRAFD1, DDX39B, SERPINA3, NEUROD4, KCNK12, NFS1, SMN2, ELOB, NOL10, WLS, SYNJ2, OSTF1, RGS18, UBXN7, COX17, CEP55, LYAR, SOD2, CXCL2, ZNF621, RNF130, PNPT1, IFNA2, ZNF680, HAUS4, ITGA3, ALG13, ICAM3, LCP1, RFTN1, TMEM80, NFAT5, TIA1, FCHO2, NDUFA12, GSC, SMTN, GPR27, LRRC15, DUS2, WWOX, NUP210, TLE3

Column: 41467_2024_45902_MOESM10_ESM.xlsx-Tab3_GSEA_GMT_Gene_Set-Unnamed_333
Genes (52): PDCD6, C1QTNF12, G6PC2, SLCO2B1, COL25A1, CCNC, LRRC17, RCOR3, TSPAN33, DVL1, DACT1, COL5A1, GRB10, NOL11, KRTAP10-2, IFNA21, TAOK3, ASB13, COL22A1, DDX3X, NHERF2, PSAP, RUBCNL, SYT11, POM121, HSPH1, COX5A, TMEM47, DENND5A, ZCCHC14, BMP5, ZNF718, CBLB, RSF1, TOM1, ITGB4, CPSF3, SRSF10, EZR, TRIM34, SNAPC1, LAD1, DUS4L, SOCS2, ULK1, DPP6, RAD23B, RGS2, NEUROD1, TCF12, MRPL58, TNNT2

Column: 41467_2024_45902_MOESM10_ESM.xlsx-Tab3_GSEA_GMT_Gene_Set-Unnamed_334
Genes (52): SNRPE, HSPD1, AKR1B1, SERINC1, INPPL1, RPS6KC1, TRIM37, MCM4, CENPV, LTBP1, NEK9, SHC4, IFNA4, NOL6, LRCH1, NSD2, SOCS5, ITGA4, PPP2R5B, RUNDC3A, ULK3, XPO5, TCEA1, AEN, COX5B, ARL14, SACK1D, JPH1, KRTAP10-4, MGST1, TUBA3C, CCND2, KRABD5, ZBTB18, HNRNPDL, RGS5, MED13L, CEMIP, LAMA1, IDE, PIWIL2, STMN2, TKT, DUSP26, NXN, DDX46, ITGB8, TCF25, JAG1, SLC75A1, SYTL3, DTD1

Column: 41467_2024_45902_MOESM10_ESM.xlsx-Tab3_GSEA_GMT_Gene_Set-Unnamed_335
Genes (52): SOX4, DYNC1I1, U2AF1, CYP4F3, SNRPF, LMBRD1, CYP17A1, ATF7IP, MYRIP, ITPK1, ANTXR2, NCOA7, KRTAP10-5, FIGN, DZIP1, TCF4, MRPL57, COX6A1, POGLUT3, SLC7A6, PKP4, SORL1, RAC1, PIGZ, ZNF248, BLTP1, SHC4, MAP3K7CL, CBR1, RER1, LTBP2, RIMKLB, NOL9, TAF9B, VARS2, GNAZ, MAGEA6, LAMC3, SPAG6, IFNA5, IDI1, TNFRSF11B, ZNF804A, TSC2, CKS1B, MYLIP, SH3PXD2A, TUBB2A, DDX47, TFRC, RNASEH2B, NKD2

Column: 41467_2024_45902_MOESM10_ESM.xlsx-Tab3_GSEA_GMT_Gene_Set-Unnamed_336
Genes (50): EVA1C, NOP16, IFNA6, CDC50A, LY6K, RDH14, DCAF12, TMEM255A, DYRK3, APLP2, PTN, CREM, SPRED1, IMP4, FJX1, LDHC, TELO2, DDX49, PIM2, PRKG1, ZNF644, KRTAP10-6, NOAZFP, ZZEF1, SOAT1, CREB5, ADAMTS2, ITPRIPL2, TAGLN2, TK1, ZNF615, GRN, GOLT1B, PDGFRB, TRIM63, MAP2, PGK1, TENT5A, RNASET2, TUBB2B, HTR1B, RPL21, KRTAP12-2, GNB1, EIF3E, PLXNA1, COX6C, LARGE1, SLC5A3, WASF1

Column: 41467_2024_45902_MOESM10_ESM.xlsx-Tab3_GSEA_GMT_Gene_Set-Unnamed_337
Genes (51): APLF, GGNBP2, NOP2, PHACTR4, ATP9A, DIAPH3, MAD2L1, JAK3, IFNA7, WDFY3, RNF141, BPNT2, CDC40, LYPD6B, SDCBP, IER5L, PCDH8, NFKB2, CHRNA9, AAMP, PTX3, MOG, CNOT1, COX7C, MBTD1, LRIF1, TBC1D3D, TMEM204, LCP2, RFC5, CLPTM1L, MUC1, MRPL46, IGF2, INPP5A, SOCS2, POU4F3, DDX51, SPTBN1, CCDC9, RPL27, TPBG, UBQLN2, PTF1A, TET2, KRTAP10-8, TULP3, E2F1, BACH1, N4BP3, GLUL

Column: 41467_2024_45902_MOESM10_ESM.xlsx-Tab3_GSEA_GMT_Gene_Set-Unnamed_338
Genes (52): RACK1, MAN1A1, SLCO5A1, CPAMD8, PCDH17, MT3, FABP5, CEBPB, CAV1, TICRR, RRAGD, PCNX1, TGM5, FLRT2, ZNF43, MYO6, PFDN4, JUN, TMEM131L, ATPAF2, DDX52, NHP2, SQLE, SORT1, MGAT4A, E2F2, OSBPL3, NAP1L1, MUC5AC, CNOT10, NOP56, MAGEA10, ID1, GPX1, UBE2F, ASB2, TXNL1, IFNA8, NCAPG, PHKB, XYLT1, LDLRAD3, INO80C, GPR137, NECTIN1, KRTAP10-9, ADNP2, SPC24, GRK3, CYFIP2, SPIN4, SGPP1

Column: 41467_2024_45902_MOESM10_ESM.xlsx-Tab3_GSEA_GMT_Gene_Set-Unnamed_339
Genes (51): PSAP, CACNA1D, NSMCE4A, SEMA3D, UBASH3B, PREX2, IFNB1, TSPAN9, TIMM44, SRBD1, BTF3, S1PR3, HDAC9, LGALS8, EDA, ITGBL1, THBS1, CPNE7, UBA3, DIAPH3, TCEANC, ZNF91, ADSL, ST8SIA4, E2F5, IRX3, RASSF5, SLC25A23, NSUN7, HECTD2, PTPN9, LDLRAD4, DDX54, IFI27, CCND3, COL27A1, LSR, KAT2B, NOP9, TRAK2, INTS10, DCTN5, ZBED5, PLEKHH2, DUSP6, MAGEA11, KRTAP1-1, ELOA, CYRIA, MYO5B, LRRFIP1

Column: 41467_2024_45902_MOESM10_ESM.xlsx-Tab3_GSEA_GMT_Gene_Set-Unnamed_340
Genes (49): SLC25A38, PARP8, LEF1, HTATIP2, IFNK, MAOA, DLX2, CPOX, DNAJC4, STOML1, DDX55, RFWD3, PCGF1, RSRP1, PPP2CB, THRAP3, TIMMDC1, HPSE, SAMD5, KRTAP11-1, STARD4, CCL20, MACROD1, PCDH20, SRSF1, NPLOC4, STAG1, LMX1B, OSTM1, TCAF1, KCNN4, BPY2, MOSPD1, ZBP1, MKLN1, CDC37, CDC25A, E2F6, TIMP1, CLIC1, MYH1, GPAT4, IPO11, UBC, MAGEA4, SRM, CSRNP2, MED31, ANP32A

Column: 41467_2024_45902_MOESM10_ESM.xlsx-Tab3_GSEA_GMT_Gene_Set-Unnamed_341
Genes (50): KRT33B, E2F7, BCL6, NTRK2, KRTAP13-1, KCNQ1, MAGEC2, QDPR, NSA2, ADCY9, MZT1, TCAP, KCNA5, STARD8, IRAK1, CPSF1, IFNW1, VPS25, PRPF19, TLR4, PLEK, VAC14, RNF212, ADAT2, FZD8, PTK2, RBM39, GOLGA8B, MLF2, PREB, TMEM126A, SRSF2, PRKCSH, LRRC8E, CCNE1, SLC25A12, SCIN, LTO1, UBE2I, FAM234B, VAX2, DDX56, GPR65, TIPRL, ZBTB11, ARRDC3, GLRX5, CDC42EP3, ARF1, LGALS3

Column: 41467_2024_45902_MOESM10_ESM.xlsx-Tab3_GSEA_GMT_Gene_Set-Unnamed_342
Genes (49): KLF12, MALL, GSC2, CLK4, ETNPPL, FANCA, SRSF3, S100A6, SCNN1G, SEPHS2, ZNF496, AP1S1, SULT1B1, THBS3, TJAP1, DDX59, UBR4, UBQLN1, MYH9, HOXD1, MAGEC1, CDK6, ISOC1, IL12B, STAT3, KRTAP13-2, TTC19, LGALS1, PTPRJ, POLR3B, NCK1, PTMS, OIP5, MAP3K14, RAB24, MSH6, APOOL, RBCK1, TANK, KCTD11, PRPS2, TRIM59, LGI3, CPSF2, JADE2, E2F8, NSF, MYC, IGF2

Column: 41467_2024_45902_MOESM10_ESM.xlsx-Tab3_GSEA_GMT_Gene_Set-Unnamed_343
Genes (50): METRNL, UBE2G2, IL13, NUDC, SSR3, ARF3, SFRP5, PKD2, GINS1, PPP1R12A, OTUB1, ACADVL, DRD2, RPL13A, SRSF9, TLR4, SEC14L1, TBC1D4, RNF6, NCF4, CPSF3, EAF2, STC2, KRTAP13-3, RBFOX1, FAT3, ACKR3, ARMH4, RAF1, TMEM131, PGAM1, ZNF580, AGRN, KCTD17, DLK1, EFNB2, PABPC1L2A, UBXN2A, TMC8, WSB1, ITGA6, RYR3, HELZ, DDX6, MAP4K4, IMPDH2, CNOT2, KDM1B, MYCT1, RHOV

Column: 41467_2024_45902_MOESM10_ESM.xlsx-Tab3_GSEA_GMT_Gene_Set-Unnamed_344
Genes (49): NUDCD3, CEP95, VAT1, TCEAL2, SLAIN1, STING1, EARS2, SPTBN2, RPL8, FAM174B, TMEM33, PTF1A, SEMA6D, C1GALT1C1, KCTD2, EGR1, XPO7, CD37, BDH2, ZNF592, STK39, MCFD2, HES1, PRDX3, NASP, UBXN4, OLFML2B, STMN3, JKAMP, ADAM10, TMED10, MRPL19, RPL23A, SATB1, ADAMTS1, TRAM2, IL17A, INTS11, DENR, RASGRF2, SNX5, KRTAP13-4, PCYT1A, DMRT3, TUBA1B, SNAP23, RAD54L, PLSCR1, SLC24A2

Column: 41467_2024_45902_MOESM10_ESM.xlsx-Tab3_GSEA_GMT_Gene_Set-Unnamed_345
Genes (49): ZNF639, TMPO, ATP2B1, NPAS1, RAB2A, KRTAP15-1, STMN1, KRTAP19-3, KANK1, SERPINB9, PACS1, POU4F1, HK2, CITED2, EZH1, NUDT4, UEVLD, STX17, SEPTIN9, VEGFA, SDHAF3, DTWD2, IL17F, UHRF1, POGLUT2, KCNJ2, KIF14, PDE4DIP, RANBP1, ECT2, ESCO2, CPSF4, CAP2, EXOSC1, TMEM72, RAB31, ATIC, MSRB2, H1-2, NR0B2, DNAJC9, SPINK6, EEF2K, NUDT21, ESS2, FAM174A, DIO3, MECOM, TMC5

Column: 41467_2024_45902_MOESM10_ESM.xlsx-Tab3_GSEA_GMT_Gene_Set-Unnamed_346
Genes (49): NIBAN2, EDEM3, TRIM45, KRTAP17-1, ANAPC5, CNOT12, XBP1, NUDT4, KDSR, DGCR8, ZNF428, OXR1, SH2B3, MAP2K1, FBLN1, LRRC71, MEOX2, RPS6KA2, JAK3, FASTKD4, TRIM2, RPL34, SPRY2, SON, HMGN5, VGLL3, ZRANB1, MAT2A, CEP68, TTC9, TMPRSS4, CXCL12, ASTN2, SSR3, LPXN, IL38, TEX10, CPSF6, PDCD6, RPL21, SUPT16H, URM1, FOXL2, KCNMA1, NPL, STXBP6, WASHC2C, SPP1, SLC35F3

Column: 41467_2024_45902_MOESM10_ESM.xlsx-Tab3_GSEA_GMT_Gene_Set-Unnamed_347
Genes (48): PHF21A, EFCAB7, NUF2, KRTAP19-3, IREB2, SYNPO2, USP18, SH3GL3, RFT1, TIMP1, DHDDS, ZFHX3, PCLAF, SSBP1, CAPN7, DNAJA1, STK32B, SLITRK6, ZXDC, MDH2, CRCP, PITPNA, RMND5B, STX16, OLIG1, MGST1, FANCI, VAMP8, IL21, TNFRSF13C, ORC1, RPL27, FTH1, HINT3, FAM8A1, PUM3, SUV39H2, TOPBP1, TRIP12, H2AZ1, UEVLD, ACTR3, SNTB1, TMEM87A, CDC27, CCDC88A, ADH1C, PDE10A

Column: 41467_2024_45902_MOESM10_ESM.xlsx-Tab3_GSEA_GMT_Gene_Set-Unnamed_348
Genes (47): CASD1, ANP32E, SUCLG2, PAK2, RPL39, TBX22, CCL16, RPS3, PI4K2B, CASP6, KRTCAP2, H6PD, TRMU, PSAT1, CRKL, ZFP36L2, DHFR, ACTN4, UNC5B, SH3TC1, NUP133, APEX2, SYNRG, KRTAP23-1, IL22, KATNIP, CIZ1, C11orf52, PIGZ, SOX21, SLC25A37, LIMA1, FBN1, EIF4H, LAPTM4A, TAGLN, EIF1AX, ZBTB34, KIAA2013, RGPD4, TP53, TAF5L, MAGT1, TPH1, MEX3B, MAPT, VAPB

Column: 41467_2024_45902_MOESM10_ESM.xlsx-Tab3_GSEA_GMT_Gene_Set-Unnamed_349
Genes (48): ATXN1, KRTAP26-1, TMED2, MTDH, TRMT112, ITGB3, CYP4F2, SYNM, GPC6, EIF2A, VPS13B, RGCC, KITLG, MFAP3, TMSB4Y, PTP4A1, RPL15, TAF7, IL25, TPST2, HOXA3, PSMA7, MCL1, CFAP299, TAGLN, RAD52, TRAF5, IL3RA, RPS15A, SUCLG2, SHISA3, RHCE, ANPEP, GRB10, TCF20, INTS12, DHX15, RNF145, TBX1, RRAD, MIER2, GPNMB, ANKRD18A, NUP155, CRLS1, USF3, SLC25A10, EIF4A3

Column: 41467_2024_45902_MOESM10_ESM.xlsx-Tab3_GSEA_GMT_Gene_Set-Unnamed_350
Genes (43): DHX32, AHCYL1, RHBDF1, CES3, GATA3, PRR16, MCL1, RTRAF, TCF12, EIF2B1, VSX2, CTDSPL, C4B, KIF1B, GSTZ1, RAB28, DHX33, JAK2, SMAD7, SECISBP2L, CASKIN2, TBC1D4, CAMK2N1, SPAG6, CPEB4, RIOK1, FARS2, NEIL3, IL26, KRTAP3-2, C1QBP, CRNKL1, KLHL13, CBFB, SIGLEC15, YAF2, MBNL2, NUP160, GFPT1, CD4, TROAP, MKX, LAPTM4B

Column: 41467_2024_45902_MOESM10_ESM.xlsx-Tab3_GSEA_GMT_Gene_Set-Unnamed_351
Genes (47): TERT, IFNL2, BMP1, MIPEP, CAMTA1, VPS28, TTC13, COBL, IRX4, RDH11, CAST, WDR1, KMT5B, SPAG6, TREML2, IPO5, HIP1, SLAIN1, RIPK2, PMP22, CHST11, KIF1C, NBEA, SWI5, KDM5A, NUP214, CS, DHX35, PDCD10, CILK1, CEP20, H2AZ1, EML3, KLHL18, KRTAP4-11, CDK5RAP3, SCFD1, POFUT2, RPL7, TCOF1, TF, TBC1D4, MAP3K20, NEU2, AGO2, POPDC1, ATP6V1D

Column: 41467_2024_45902_MOESM10_ESM.xlsx-Tab3_GSEA_GMT_Gene_Set-Unnamed_352
Genes (47): SRD5A1, BRD1, GDNF, NUP85, TET1, DNAAF5, BACH1, NOCT, PCK2, GM2A, VRK3, RAB24, FAM162A, SLFN5, CLYBL, SLC15A2, KLHL8, IFNL3, RUNX2, NCBP2, KRTAP4-12, GPX4, EXT2, ATP2A2, MYH9, MMP19, FTCD, HOXD11, EIF2S2, KANK1, CSE1L, COX7A2L, RPLP2, MRPS10, TCERG1, NIPBL, VPS13B, ADGRA2, TCP1, UBE4B, PCGF2, KIF1C, TTC17, DHX36, KIF3A, TNF, ZFC3H1

Column: 41467_2024_45902_MOESM10_ESM.xlsx-Tab3_GSEA_GMT_Gene_Set-Unnamed_353
Genes (48): IFNL1, PLAAT2, CCT4, SF1, ZC3H11A, AFMID, HMGN4, ATP6V0D1, ALDH2, VSNL1, SHISA6, KRTAP4-2, TRIM22, TMEM256, WASF2, EIF3M, TTC4, EIF4EBP1, TDP1, MYO1D, BAZ2B, NUP88, KIF3C, DMXL2, PRIM1, S100PBP, NPY5R, MIS12, ING2, ASB7, GEMIN6, PCCA, TEX2, CSH2, ANKRD18A, TMED5, RPA2, ILF3, NCOA1, AHCTF1, KPNA4, SLC17A7, DHX38, DARS1, MMP2, STARD4, RPL19, UQCRC2

Column: 41467_2024_45902_MOESM10_ESM.xlsx-Tab3_GSEA_GMT_Gene_Set-Unnamed_354
Genes (48): EIF4EBP1, TFAP4, ZDHHC16, TGFB2, GTF3C1, CENPH, MPP4, HNRNPA3, LIMD1, METTL27, RNF19A, KIRREL1, KBTBD8, TSPAN3, XPNPEP3, MAGEA8, FAM107B, NOLC1, IL3, ZBTB33, PIP5K1B, RCSD1, RSL1D1, SAMD4A, KPNA6, TNFAIP2, SAC3D1, TRAPPC11, SUPT16H, CSNK1A1, SLC24A3, ATP5MC1, TUBB2A, FAM167B, KRTAP4-4, PTP4A2, LPAR1, CMTM4, SF3B2, SAA1, NUP93, DLX4, DHX8, CRYBA2, DNAJC3, SNAI1, ADH4, DYNLL1

Column: 41467_2024_45902_MOESM10_ESM.xlsx-Tab3_GSEA_GMT_Gene_Set-Unnamed_355
Genes (48): TM6SF2, BCL2A1, DNAI4, ZNF614, C1S, CAMK1G, IL31, TGFBR2, TSPOAP1, SOX5, GATA4, SLC22A4, KRTAP4-7, NUS1, NAT1, ABHD13, CMTM8, NOL4L, EIF5A, KCNK12, RTN4RL2, TAF3, DHX9, FYN, SLC26A2, SNTB1, CSNK2B, TUBB4A, UCP2, SLC35D2, KLRG2, EHD1, MPP7, RNF11, SAA2, PTP4A1, POU4F1, COPS6, CXCL5, CEP128, CCT3, TGFB2, KPNB1, CAMK2B, CNIH4, E2F8, KLF6, CTCF

Column: 41467_2024_45902_MOESM10_ESM.xlsx-Tab3_GSEA_GMT_Gene_Set-Unnamed_356
Genes (50): TSG101, NCAPG, KCNK10, CFAP91, RDX, ENGASE, KRTAP5-2, MT1A, TGIF1, THBS1, MSI1, NANS, SREK1, CSTF1, FKBP4, EIF5B, UQCC1, KLHL9, CENPC, DLL4, KTN1, TDRKH, TRADD, LINGO1, CEACAM1, DPP4, TLE1, HRG, TUBGCP2, NUTF2, PBK, PCSK9, STIL, BBX, SAA2, DCP2, DIDO1, SLC35F2, TGOLN2, LAMB3, HSPA1A, IL36A, WDR91, ASIP, TMEM127, KYNU, TYROBP, IRS2, KMT2C, PGBD5

Column: 41467_2024_45902_MOESM10_ESM.xlsx-Tab3_GSEA_GMT_Gene_Set-Unnamed_357
Genes (48): ELAC2, PSD3, FBN2, PIGW, WNK1, KRTAP9-2, MAP1A, WDR74, HS6ST2, KPNA4, ANKS6, THSD7A, CSTF3, SPTB, PEA15, NCAM1, KANK1, MARCHF8, IL36B, NPC1, FRG1, FUT2, LIPA, UTP25, EIF1AX, UBA7, ATP5PB, MT1E, AKAP13, PLAT, NVL, NT5DC2, SIK1, TMOD3, SMIM43, SAA2, LACTB2, OGDHL, AKR1C4, ATP11A, THOC1, TUBA1A, KRT15, TUBGCP3, SLC39A8, OIP5, WIPF2, SERGEF

Column: 41467_2024_45902_MOESM10_ESM.xlsx-Tab3_GSEA_GMT_Gene_Set-Unnamed_358
Genes (49): KRT19, WWOX, MTUS1, TRIM11, KRTAP9-3, LMBRD1, SAR1A, GPSM1, KCTD14, SLC5A6, DIMT1, TIMELESS, RER1, TIFA, CALHM5, MT2A, PTPRB, KCNMA1, DYRK4, CXCL2, EME1, ST6GAL2, EPHB1, SIAE, RFC3, ERGIC3, CTAGE9, NFKB2, NXF1, NR2C1, DZIP1, TUFM, KCTD2, SAA4, CASZ1, UBALD2, PIK3R3, LAPTM4B, KLB, PLAU, ITSN2, IL36RN, RASA3, ARL4A, VAX2, VRK1, TYR, MALSU1, SEL1L3

Column: 41467_2024_45902_MOESM10_ESM.xlsx-Tab3_GSEA_GMT_Gene_Set-Unnamed_359
Genes (49): LARP4, SALL2, PGBD5, EMP2, TAS2R1, KRTAP9-4, COQ8A, DNAJC6, EXOSC3, RFTN1, RCN1, MUC13, IDS, CTCF, SBNO2, IL9, DCP1B, BIRC3, SYTL2, PPP1CC, UBE2L6, RRAGC, ADCY8, UBAP2, STIL, WNT1, PIP5K1A, REPS2, TIGD7, BORCS5, ADIPOR2, TIMM10, OGDH, NAB2, SLC17A2, DIS3, ICMT, ZSWIM8, LAMP1, THBD, CTSB, RIMKLA, SLCO5A1, OAZ1, WNT5B, ERRFI1, SSX5, KNSTRN, KRT34

Column: 41467_2024_45902_MOESM10_ESM.xlsx-Tab3_GSEA_GMT_Gene_Set-Unnamed_360
Genes (48): IRAK2, TC2N, SKIC8, KRT80, CUL2, ADIPOR1, CHPF2, RPL34, ENO1, SUDS3, CDH19, DCAF8, NASP, COX7B, RPA2, GALR2, OGT, DPH5, C1orf115, OR4E2, LALBA, DKC1, YPEL5, RPS11, LAS1L, GATAD2B, CENPM, UBXN11, CTDP1, SCG5, SKP2, SIGLEC10, SLFN11, TCF3, MX1, SLC39A6, LONRF1, CHRD, TBC1D9B, DACH1, TIMM13, DBF4, C1orf54, INS, TMEM177, UBAP2L, GLRX, CHPT1

Column: 41467_2024_45902_MOESM10_ESM.xlsx-Tab3_GSEA_GMT_Gene_Set-Unnamed_361
Genes (49): COXFA4, DLD, AURKB, CTNNBL1, ENOPH1, KCTD6, INSL5, RAD51C, FAM110B, ERICH1, LTO1, SYNJ2BP, ICMT, DUSP1, B4GALNT1, YWHAG, ZNF93, UBR4, LBX1, NASP, TAF7, LONRF3, TIMM44, LMAN1, UGT8, LAMB2, DRAM1, ZNF219, PSMG1, MX2, SLC39A6, ILDR2, DAD1, MSH3, PHKA1, TRIM43, TENM4, TMEM150A, TRMT1L, ILDR1, WWOX, SCOC, COL4A5, CERS6, MSX1, MMP9, SLFN12, SAMHD1, MCM8

Column: 41467_2024_45902_MOESM10_ESM.xlsx-Tab3_GSEA_GMT_Gene_Set-Unnamed_362
Genes (48): DLST, PODN, SLC16A1, GART, ZC3H15, LCN9, HIPK2, TMEM123, CGNL1, SDC4, EGFR, MAP7D2, CTPS1, SRP14, ENTPD3, TTC31, DUS1L, MXRA5, SRPK1, INSL6, CSTF2T, KLHL20, ZBTB18, SUB1, TMEM158, SMIM20, LPCAT1, MLLT3, ECSIT, ORC6, TIMM8A, ANKRD37, LDLRAD3, LAMB3, UHMK1, SMN1, COPS3, ATP10D, HSPA4, LNPEP, IGF2BP3, DSCAML1, SDR39U1, MCM2, ZDHHC2, PTTG2, HSP90AB1, UBR5

Column: 41467_2024_45902_MOESM10_ESM.xlsx-Tab3_GSEA_GMT_Gene_Set-Unnamed_363
Genes (47): CTR9, LEPROTL1, H4C14, NACA, TMEM86A, UBXN1, NAPA, LPL, TMEM70, DYNC2LI1, KRT17, SERPIND1, INSM2, DCUN1D1, OSMR, NOP16, STIM2, ADGRL3, BABAM1, RASA3, GALNT11, LRP8, EPB41, TMEM184C, UPK3A, LCT, GCLM, OPRK1, HOXC9, UBE2E2, RPA1, EPHA2, OSGEP, ZNF483, PRKD1, TK1, MYCT1, ELOB, LAMC2, ATF4, ZMYND8, CLTB, DMAP1, KNOP1, ANKRD20A1, DHH, PIGA

Column: 41467_2024_45902_MOESM10_ESM.xlsx-Tab3_GSEA_GMT_Gene_Set-Unnamed_364
Genes (48): ZNF280C, EPOR, PPWD1, SNTG1, POLDIP3, TBR1, SMARCC1, KBTBD2, KATNB1, DNAJA3, PABPC1, ZMAT5, ELOVL6, BLM, ST13, RBBP8, MITF, TMEM106C, UQCRC1, TMEM92, USP53, ZSCAN26, CTU2, BDKRB1, NUP160, LITAF, CGA, LIN28B, MYEF2, SLC44A2, BCAR3, LRGUK, AURKC, GPHN, LGALS13, ZNF43, FBXO41, PFKP, MIS18A, MYH9, ARHGAP5, TPST1, SGO2, PSMB2, RGS9BP, INSRR, LAT2, ZIM2

Column: 41467_2024_45902_MOESM10_ESM.xlsx-Tab3_GSEA_GMT_Gene_Set-Unnamed_365
Genes (47): NEMP1, SUCLA2, LCOR, PAM, VASH1, FKBP1A, GMPR, PDLIM4, C1D, CASP1, DRAM1, SORD, LXN, POLDIP2, HEY1, MYL6, TNFAIP3, JDP2, PAFAH1B1, SLC25A21, SINHCAF, PLEKHA1, CUL1, BUB3, ZNF287, ESD, BMP2K, RNF41, GPRC5D, IDI1, UBE2K, MCL1, GXYLT2, IQCF1, CLASP1, DNAJC11, LLPH, HACD1, IRS2, LRP2, UQCRQ, ZYG11B, MC5R, LGALS14, TRIM9, SLC12A8, ORAI2

Column: 41467_2024_45902_MOESM10_ESM.xlsx-Tab3_GSEA_GMT_Gene_Set-Unnamed_366
Genes (45): DENND5A, FAM3C, DLG1, RNF122, C1orf54, SLC25A12, NAA60, COPS9, MED21, ATP6AP2, VAV3, USP54, CGRRF1, LGALS1, DUSP4, SEC23A, TNFRSF17, MYL9, GIMAP2, PAICS, ERCC6L, IRGC, TNFRSF10B, LRRC4, RBPMS, ERCC4, KANK2, SLC1A2, TMEM200B, ZNF385C, FTMT, PTAR1, CUL2, HIPK2, DNAJC19, ITGB1, LHFPL5, SLC15A1, GALNT14, PIGP, SOX2, CLCN3, KIF11, RBM19, ARL4C

Column: 41467_2024_45902_MOESM10_ESM.xlsx-Tab3_GSEA_GMT_Gene_Set-Unnamed_367
Genes (46): FCGRT, SLC25A37, CYP4F2, TCEAL1, ZNF415, SPIB, LGALS3, ITSN2, ISX, BARD1, OXA1L, RCBTB2, ERCC6L, HES1, ZDHHC6, CIPC, CUL3, VPS36, AFF3, TENT5C, NAA38, ZBTB7A, PARP8, DNAJC2, CCND2, UTRN, LGALSL, INTS9, SSH2, LHX3, LRRC4B, TNFSF10, MYLK, ELK3, RAB23, RAB11FIP5, LRFN5, ATG12, TMEM201, WASL, PAK1IP1, GPC3, KHDRBS2, LIMS3, SOX6, ACAA2

Column: 41467_2024_45902_MOESM10_ESM.xlsx-Tab3_GSEA_GMT_Gene_Set-Unnamed_368
Genes (47): GLRX, VAC14, TNRC6B, DLGAP5, KCNK2, RNF14, CNEP1R1, ABRAXAS1, VAV3, ARF1, HOXB4, LYST, CALB1, PGR, MYPN, ATP6AP2, LIMK2, CDH12, RFC3, TMEM209, ADCY9, IDI1, SLC44A1, SACS, AP1M2, LHX5, VEGFC, VSIR, LDHB, OSBPL2, ERI1, FAM168B, ZNF345, DNAJC8, PCID2, CCNJ, NSMCE4A, BNIP3L, ALDH1B1, CUL7, PDGFC, RUVBL2, DRP2, KLHL28, SPP1, ITIH6, CCN4

Column: 41467_2024_45902_MOESM10_ESM.xlsx-Tab3_GSEA_GMT_Gene_Set-Unnamed_369
Genes (46): MANEAL, TNFAIP3, MMP7, SSBP4, VGLL3, SLMAP, BRD3OS, CHCHD2, AP1B1, HECW1, TGFBI, AFF2, PDE4DIP, PRMT5, LIM2, SHB, ESD, NCEH1, EMP1, UBE2D3, AHNAK2, SYCP2, DNAJC9, CIZ1, ITPR1, USP37, SNX8, SUPT6H, WNT3A, EBP, CWC22, PCNA, ZNF425, IZUMO2, CD44, ZNF2, TRIOBP, CCNI, INPP4A, TRAM2, ZDHHC17, AHI1, LZTS1, ORC6, WAS, MIS18BP1

Column: 41467_2024_45902_MOESM10_ESM.xlsx-Tab3_GSEA_GMT_Gene_Set-Unnamed_370
Genes (45): CLTA, TRANK1, ARF6, GNAS, DPEP3, VGLL4, PFDN2, MAD2L1BP, FAM162A, ANXA4, VPS13D, ABLIM1, NUP43, ADD3, SLAIN2, DEFB1, ST6GAL1, TMEM185B, INVS, KCNA10, SERPINA12, COXFA4L2, MTBP, EOMES, DNM1L, PIGV, XAF1, ARL8B, LIN28A, FBXO39, AMY2B, GALNT1, ZNF641, SFXN1, UBE2G1, TMEM47, KRTAP4-1, CUL4A, DOK4, TOE1, SLPI, ESF1, TULP4, CTSB, CWC25

Column: 41467_2024_45902_MOESM10_ESM.xlsx-Tab3_GSEA_GMT_Gene_Set-Unnamed_371
Genes (47): STAR, CWF19L2, CTNNBL1, TMEM106B, ARNT, LMCD1, PARL, CENPF, LIPM, PGRMC2, ZNF76, ISG20, SUN2, LONRF3, MAPK1IP1L, WSB2, VPS45, DSE, UQCRB, TMEM131, PPP4R3B, ESPL1, PDCD5, TUBGCP6, SLC16A10, WDR6, ONECUT1, RFC4, NUP58, TRIB2, RPH3A, DMRT1, PFDN5, SEH1L, HMGN1, NET1, KCNB2, CELF4, TOP2A, LAMP1, DNM2, IRX1, MAF, RAB15, KDM4C, PFN1, CHD7

Column: 41467_2024_45902_MOESM10_ESM.xlsx-Tab3_GSEA_GMT_Gene_Set-Unnamed_372
Genes (44): DMC1, CXXC1, GADD45G, ELP1, SSR2, LGALS7, WAPL, PLAUR, SLIT2, TPM1, TUBB2A, RNPEPL1, ESRP1, GASK1B, SIM2, CASP7, ZNF823, ATOH8, RRP15, TOR1B, TRIM44, KCNG4, SMIM3, TRIM13, DNMT1, NEU1, CCNF, KTN1, MAGEB2, DGLUCY, GNA14, WASF1, STXBP3, FGL2, STRN, ELAVL1, E2F7, CACNA2D1, PGAM1, PLN, NCF2, MIGA1, STAT4, NETO1

Column: 41467_2024_45902_MOESM10_ESM.xlsx-Tab3_GSEA_GMT_Gene_Set-Unnamed_373
Genes (44): MT4, ETF1, NEK2, DDX1, PDLIM3, RPRML, TRIM71, ZFHX3, WDHD1, FAM110C, CLCF1, PIGC, KCNK10, PGGT1B, ATOH1, SRSF5, ENDOD1, LRIT1, NEXN, PDZK1, CXADR, NCAM1, DNAJC24, USP9Y, SLC25A12, ZNF83, VASH2, HTRA1, TRA2B, TGM2, RRP12, STEAP1, CYC1, ATAD2, UCP2, ZFAND3, SNX5, MARCHF2, DNTTIP2, MAP3K1, CA2, RUNX2, NBR1, UBC

Column: 41467_2024_45902_MOESM10_ESM.xlsx-Tab3_GSEA_GMT_Gene_Set-Unnamed_374
Genes (43): MCM4, SOD2, NFE2L3, ETNK1, RPS28, CIMAP1B, CYCS, KCNK16, RPL7A, COPS2, HPS4, TRIM69, DOHH, SEPHS2, MAP6D1, STEAP2, CCNC, SLC4A8, ABHD15, LRIT2, DSCAML1, UBLCP1, ZNF333, ACTR10, SPRY1, NDRG4, RAD9A, STAT5B, CDKN1C, PIR, CDCA4, ITGB5, MPZL2, TMED8, PGK1, LONRF2, WDR59, TRAF2, SLC22A5, CLIP1, PRDM12, TBL1XR1, USP35

Column: 41467_2024_45902_MOESM10_ESM.xlsx-Tab3_GSEA_GMT_Gene_Set-Unnamed_375
Genes (43): WDR62, CCNE2, PHB1, DONSON, LPCAT1, LRRC10, TRIM14, STEAP3, BUB3, PRDM13, CFL2, NNMT, CHODL, PARD3, KCNK18, CLEC2B, ZNF367, ETS2, SLC44A1, MMP7, PPIA, MRAS, CAPZA1, ANLN, ZBED3, PEMT, MAPK4, RHOBTB3, NFKBIA, KICS2, TXNDC2, SORCS2, SLC38A6, SPAG9, CYFIP1, BCKDHA, DPYSL3, SEC63, CLK2, TFE3, WIPF3, SLC17A5, TRIM41

Column: 41467_2024_45902_MOESM10_ESM.xlsx-Tab3_GSEA_GMT_Gene_Set-Unnamed_376
Genes (44): TASOR2, PDLIM5, YAP1, GNAS, S100A3, RBM14, WNT11, ACAD11, HSPG2, EXO1, EXT2, KCNV1, PAX7, HDHD5, PHB2, RHOJ, DPH5, BRD8, NGEF, UBTD2, SOS2, TRIM5, P2RY6, KIAA1217, CDK14, RABL3, MAPT, ZNF385A, LYZL1, MSH3, SCCPDH, HOXB13, DDX3X, MARCKSL1, SLC37A3, TRMT1, CTH, LPGAT1, ACAP2, ZBTB43, CYP2A13, PRUNE1, STK32B, ELL2

Column: 41467_2024_45902_MOESM10_ESM.xlsx-Tab3_GSEA_GMT_Gene_Set-Unnamed_377
Genes (45): LPCAT1, SMC4, ZNF611, CYP4F11, LRFN4, PHF5A, KHDC3L, SLC10A3, RNF185, SOST, LRRC8C, MARCKSL1, STMN3, CEP164, COL19A1, YY1, POLR1H, LYZL6, ENAH, L1CAM, NCAPH, MAX, ITIH5, SNX2, EIF4B, IQCE, NME4, CCT4, TGFBI, P4HA1, ZNHIT3, POMGNT1, TRMT61A, CD8A, PLEKHG3, DPY30, SDC2, UBE2D4, NHS, SCFD2, H1-0, EXOC5, KIFAP3, UGCG, PKD1

Column: 41467_2024_45902_MOESM10_ESM.xlsx-Tab3_GSEA_GMT_Gene_Set-Unnamed_378
Genes (42): MAST1, UNCX, FOS, GADD45B, KIRREL1, LRP8, APOBEC3B, ATP5MF, EXOSC2, DR1, TCEA3, STMN4, CYS1, PDGFRL, KIAA0586, RAD50, ZBTB1, KIF2B, VKORC1, PKMYT1, ACSL1, SEZ6L2, HHIP, TMEM9B, SPARC, INPP5K, H2AC15, FRRS1, TROAP, HMBS, SLC46A1, NID2, PURA, NOAZFP, ADAM19, TRAPPC10, FUT8, BACE1, LRP12, CLINT1, RPLP1, MAS1

Column: 41467_2024_45902_MOESM10_ESM.xlsx-Tab3_GSEA_GMT_Gene_Set-Unnamed_379
Genes (44): SULT1A1, LSS, PARP1, MUL1, FOXG1, KIR2DL1, EXOSC3, UBE2B, DSN1, GABRA4, ACER3, FUS, CDCA7, NLRP3, SRPK2, PTPRT, TIMP1, ME3, CD163, ZIC2, MBP, MAS1L, GYG2, USP33, PALS1, DCP2, FAT1, MDC1, ZBTB10, SLC39A6, ZNF559, RETREG1, IRX5, DAD1, TSEN2, AKT2, LRRC15, GSTM3, POLR2G, PA2G4, NFKB2, PLK1, MAGI1, LZTFL1

Column: 41467_2024_45902_MOESM10_ESM.xlsx-Tab3_GSEA_GMT_Gene_Set-Unnamed_380
Genes (43): HTR1A, CD48, RAD51B, TLE3, DAP3, MBD3L1, GBF1, RPS13, KIR3DL3, VIT, PDE8B, LRRC58, H2AB3, BNC1, ZBTB33, E2F5, HMGB2, CEP85, ATP7A, ATG3, FUS, KRTAP19-2, WFS1, CASP8, CHURC1, ARHGAP17, ITPRID2, CA10, LY6K, MCF2L, DTL, SV2B, SENP2, ATP6V1E1, NPAS2, PGRMC1, C2orf68, PLRG1, NME7, TTLL11, HSPB8, FSCN1, EXOSC9

Column: 41467_2024_45902_MOESM10_ESM.xlsx-Tab3_GSEA_GMT_Gene_Set-Unnamed_381
Genes (43): RIMKLB, MCOLN1, RPS26, SYNPR, PCNX1, DTYMK, CD99, DARS1, TUBA1B, CBLB, DR1, MBD3L2, SCP2, CNOT4, FADS3, HSBP1, SQLE, CD44, VLDLR, LYPLAL1, SOX10, LSG1, PMPCA, ZBTB5, CREBRF, IGFBP3, TOM1, RPS6KA3, CAMK2N1, TM9SF3, UPP1, ZNF251, GULP1, SNU13, NPEPPS, HIBCH, SRGN, KLK12, FEM1B, NMI, STC1, LYPD3, EIF4EBP2

Column: 41467_2024_45902_MOESM10_ESM.xlsx-Tab3_GSEA_GMT_Gene_Set-Unnamed_382
Genes (41): FGF9, MED13L, HNRNPM, HTR7, PMPCB, KLK9, AIF1L, ABHD17C, DBF4, PJA2, G6PD, MGAT2, MBNL1, KLF12, MBL2, CILP, TUG1, TBX3, FOS, WDFY3, STK32C, NXT1, PPARD, WBP2, FZD8, EGR2, SPN, NMNAT2, RFC2, ASPH, RPL27A, DUT, ZNF106, SSTR2, LSM10, TUBA1C, ARL4C, GCNT1, PPP1R14C, DPF1, MED15

Column: 41467_2024_45902_MOESM10_ESM.xlsx-Tab3_GSEA_GMT_Gene_Set-Unnamed_383
Genes (44): ARPC2, MN1, FAM111A, DBR1, MC2R, PUM1, SELENOP, ZFYVE16, DYNC1H1, TRAK2, TUBB, TENT5A, ACTG1, LRRTM1, SLC27A2, HMGA2, TBXA2R, MYO5A, ZYG11B, NR2F1, DEPP1, LSM4, ATXN10, PNKP, TMEM106C, LAYN, TMED2, VASH1, MRPL13, USP1, RNF220, EZH2, SPP1, KRT2, ZDHHC6, WNT10B, TIMP1, GALNT3, MAFB, SUPV3L1, NNMT, GNA14, PPIE, MEGF9

Column: 41467_2024_45902_MOESM10_ESM.xlsx-Tab3_GSEA_GMT_Gene_Set-Unnamed_384
Genes (44): ANKFY1, NOTCH2, MERTK, SWSAP1, PDLIM1, TMEM131L, GNS, POLA2, ADCK1, TUBB6, CCDC148, FOS, ZFYVE9, SASH1, ATP2A2, REPIN1, PPP3CB, DYNC1I2, MAGEF1, METTL21A, NIPSNAP2, MLH1, GTPBP1, MOB1A, VAMP4, H3C2, XBP1, LSM6, RNF14, BRWD1, RBP4, TCF4, MEX3B, DCAF6, KRT25, MC3R, FHL2, UNC50, SMARCA4, KIF20B, RHEX, FOXE1, PAPSS2, SWAP70

Column: 41467_2024_45902_MOESM10_ESM.xlsx-Tab3_GSEA_GMT_Gene_Set-Unnamed_385
Genes (44): NPTX1, MAN1A2, SRXN1, YPEL2, KRT26, ARPC3, RICTOR, GOSR2, CXXC5, TECPR2, KHDC1L, FAM120AOS, AFAP1, SHOC2, MAP3K2, IL18, TAF5L, MFAP3L, U2AF1, ATG12, ZIC2, MC5R, MAB21L2, ARHGEF25, DCLRE1B, NFIB, LYAR, CAMK1, POLR1A, SEL1L, ZNF839, DESI1, CELF2, PLCXD1, TCF7L1, TFAM, RPL38, CYP26C1, RTN3, BACE1, DYNLRB1, MTM1, GLYR1, PWP2
